Gene lists read by software from the paper's tables and supplementary files (Rummagene). Names were converted to human gene symbols, whatever the organism studied; row order is not kept.

Genes (192): HES2, SMN1, GUSB, REPS2, NEURL4, PSMA5, TAGLN3, THNSL1, PSMB9, GLCCI1, XAB2, CDH15, HSBP1, PPIL1, DEFA4, TTC36, SIPA1L3, GNL3L, FDCSP, CYP4X1, PRKG1, CDH6, VSIR, MRPS28, CXCL5, CAND2, RREB1, ARHGAP17, KIAA1143, LRRC42, YTHDF3, C10orf67, SELENOF, PLXDC1, MRC1, PLD5, SEMG2, MYH11, PLSCR3, REG1B, FAT1, SGF29, MPZL1, SUCO, UBA2, SPINT2, PSMB10, GNB2, ADM, ERCC6L, RB1CC1, CLUH, NDUFA12, CLEC3B, MRPS6, MMP3, FAM76B, TRAPPC8, GPT, PKLR, BRD7, CAND1, LRWD1, XPC, PHIP, PPP1R1B, TBCE, SYNE1, C19orf33, PSMA2, PSMB3, STARD7, CDK9, MICALL1, FBXO3, BTAF1, CXCL1, PAFAH1B2, ATAD1, APC2, PIGW, GPAA1, CDK2, RTN2, TRIO, CNNM3, MZT2B, NPC1, BIN1, MDN1, SEPSECS, URB2, DAP3, ARHGEF6, CCL2, CHUK, NUP188, COX17, ANKRD11, TMF1, MOB2, KLK3, PSMB4, DESI1, CXCL2, FER, NDUFA3, AGL, UBL5, INO80, ATG5, DMRT2, CAMK2G, SFRP5, TIMM21, CHST7, CCDC25, PSMA7, SSNA1, ISM1, FAM114A1, CHL1, ACBD6, PIBF1, PSMA1, MRPL23, MYOF, B4GALT5, TARS1, SMG8, LSM14A, NEDD4L, CXCL6, TNFRSF6B, NUMBL, CHD3, MARCO, GTF2B, TXNL4A, SAA1, PSMA6, STK38L, DDX60L, DAXX, POLE, MET, EGFL7, PRX, STAB1, PSMB8, GINS1, SHROOM3, CHPF, PSMB2, PSMB7, SH3BGR, NDUFAB1, MAN2B1, TMEM132C, PLEKHA2, RFC3, WDR3, CAB39, GDF7, SELENOP, CXCL3, HK2, TNRC18, ARIH2, UGP2, CDA, MAP3K7, CCL22, RPL35A, ENOX1, PHF24, RPLP1, SYMPK, AP1S1, RRP1, EIF4EBP1, CACUL1, MCCC1, ALDOB, SLC2A9, DCAF8, SEMG1, CPSF2, PHKA2, MMP7, MATN3, SFRP1
Column: Table3.xlsx-Sheet1-Gene_Symbol

Paper: PMC13690963
